Paper: PMC8167176
Gene lists read by software from the paper's tables and supplementary files (Rummagene). Names were converted to human gene symbols, whatever the organism studied; row order is not kept.

Column: 41598_2021_Article_90676.nxml--Antibody_name
Caption: of 1:10,000 and incubated for 2 h at room temperature with a shaker (Table **3**)  Antibody information for Western blotting verificationCYP11A1HSD11B2HSD17B4PHYHCATCYP19A1FDFT1PEX10DHRS4INSL3β-ActinGoat anti-Rabbit IgG
Genes (10): CAT, CYP11A1, CYP19A1, DHRS4, FDFT1, HSD11B2, HSD17B4, INSL3, PEX10, PHYH

Column: 41598_2021_90676_MOESM5_ESM.xlsx-Regulated_list-Gene_name
Caption: 87.5%, 78.6%, and 77.8%, respectively (Fig. 5A–C). (Supplementary material: Table S3, Table S4, Table **S5**)  Supplementary Information 5
Genes (42): ABCB1, ADRA2A, ADSS1, ALOX15, APOA1, ASPN, ATP1B1, CA5B, CDIPT, COL6A2, CYP1A1, CYP1B1, DLGAP4, EHMT1, F13A1, FTL, G3BP2, GJA1, H1-4, HBB, HP, IER3IP1, NCCRP1, NOTCH2, NQO1, OGN, PAN2, PDZD2, PRND, PTGS1, RETN, RNF170, RNF180, RPL3, RPL37, RPL37A, SCN2A, SULT1A3, TNFAIP2, TOMM70, TSPAN6, WWP2

Column: 41598_2021_90676_MOESM5_ESM.xlsx-Up_list-Gene_name
Caption: 87.5%, 78.6%, and 77.8%, respectively (Fig. 5A–C). (Supplementary material: Table S3, Table S4, Table **S5**)  Supplementary Information 5
Genes (16): ADSS1, APOA1, ATP1B1, CA5B, DLGAP4, EHMT1, HBB, PAN2, PDZD2, PRND, RPL3, RPL37, RPL37A, SCN2A, SULT1A3, TSPAN6

Column: 41598_2021_90676_MOESM5_ESM.xlsx-Down_list-Gene_name
Caption: 87.5%, 78.6%, and 77.8%, respectively (Fig. 5A–C). (Supplementary material: Table S3, Table S4, Table **S5**)  Supplementary Information 5
Genes (26): ABCB1, ADRA2A, ALOX15, ASPN, CDIPT, COL6A2, CYP1A1, CYP1B1, F13A1, FTL, G3BP2, GJA1, H1-4, HP, IER3IP1, NCCRP1, NOTCH2, NQO1, OGN, PTGS1, RETN, RNF170, RNF180, TNFAIP2, TOMM70, WWP2

Column: 41598_2021_90676_MOESM4_ESM.xlsx-Regulated_list-Gene_name
Caption: process in terms of biological processes. The proportions in each comparison group (S2/S1, S3/S1, **S4**)  Supplementary Information 4
Genes (19): ABCB1, ACBD3, ALDH1A1, ALOX15, AMDHD1, ARHGAP28, ATP6V1F, CGREF1, CLIC5, CSPP1, EBP, EIF2B4, LDLR, PIGP, PIGQ, PPP1R1B, REEP6, TUBGCP4, XXYLT1

Column: 41598_2021_90676_MOESM4_ESM.xlsx-Up_list-Gene_name
Caption: process in terms of biological processes. The proportions in each comparison group (S2/S1, S3/S1, **S4**)  Supplementary Information 4
Genes (16): ACBD3, ALDH1A1, AMDHD1, ARHGAP28, ATP6V1F, CGREF1, CLIC5, EBP, EIF2B4, LDLR, PIGP, PIGQ, PPP1R1B, REEP6, TUBGCP4, XXYLT1

Column: 41598_2021_90676_MOESM6_ESM.xlsx-Up_list-Gene_name
Caption: 77.8%, respectively (Fig. 5A–C). (Supplementary material: Table S3, Table S4, Table S5, and Table **S6**)  Supplementary Information 6
Genes (56): ACSF2, AGXT2, AHCYL2, ANK1, BCKDHB, BKGD, CA5B, CAT, CBR1, CLIC5, CYP11A1, DHRS4, EBP, ECH1, ECI1, EHHADH, EPPK1, ERO1B, FBXO21, FDFT1, GPD1L, GSTO1, HBB, HMGN4, HSD11B2, HSD17B4, INSL3, IVD, MINPP1, PACSIN3, PEX10, PGLYRP2, PIGP, PNKD, PODN, PPP1R1A, PPP1R1B, RPL13, RPL18, RPL18A, RPL24, RPL27, RPL4, RPL6, RPS16, RPS8, S100A9, SCN2A, SQLE, SULT1A3, SULT1C3, SULT2A1, TENM3, TMEM91, WASHC4, ZFAND2B

Column: 41598_2021_90676_MOESM6_ESM.xlsx-Regulated_list-Gene_name
Caption: 77.8%, respectively (Fig. 5A–C). (Supplementary material: Table S3, Table S4, Table S5, and Table **S6**)  Supplementary Information 6
Genes (70): ABCB1, ACSF2, AGXT2, AHCYL2, ANK1, BCKDHB, BKGD, CA5B, CAT, CBR1, CLIC5, COL14A1, COL6A2, COL6A3, CYP11A1, CYP1A1, DHRS4, EBP, ECH1, ECI1, EHHADH, EPPK1, ERO1B, F13A1, FBXO21, FDFT1, FMO1, FTL, G3BP2, GJA1, GPD1L, GSTO1, HBB, HMGN4, HSD11B2, HSD17B4, INSL3, IVD, LAMA5, LGALS3, MINPP1, OGN, PACSIN3, PEX10, PGLYRP2, PIGP, PNKD, PODN, PPP1R1A, PPP1R1B, RPL13, RPL18, RPL18A, RPL24, RPL27, RPL4, RPL6, RPS16, RPS8, S100A9, SBSPON, SCN2A, SQLE, SULT1A3, SULT1C3, SULT2A1, TENM3, TMEM91, WASHC4, ZFAND2B

Column: 41598_2021_90676_MOESM6_ESM.xlsx-Down_list-Gene_name
Caption: 77.8%, respectively (Fig. 5A–C). (Supplementary material: Table S3, Table S4, Table S5, and Table **S6**)  Supplementary Information 6
Genes (14): ABCB1, COL14A1, COL6A2, COL6A3, CYP1A1, F13A1, FMO1, FTL, G3BP2, GJA1, LAMA5, LGALS3, OGN, SBSPON

Column: 41598_2021_90676_MOESM9_ESM.xlsx-Up_Pathway2Protein-Gene_name
Caption: related to the regulation of testicular development and spermatogenesis. (Supplementary material: Table S7, S8, **S9**)  Supplementary Information 9
Genes (27): BCKDHB, CAT, CBR1, CYP11A1, DHRS4, EBP, ECI1, EHHADH, FDFT1, GSTO1, HBB, HSD11B2, HSD17B4, IVD, PEX10, PHYH, RPL13, RPL24, RPL27, RPL4, RPL6, RPS16, RPS8, SCN2A, SULT1A3, SULT2A1, TMEM91

Column: 41598_2021_90676_MOESM9_ESM.xlsx-all_Pathway2Protein-Gene_name
Caption: related to the regulation of testicular development and spermatogenesis. (Supplementary material: Table S7, S8, **S9**)  Supplementary Information 9
Genes (32): BCKDHB, CAT, CBR1, COL14A1, COL6A2, CYP11A1, CYP1A1, DHRS4, EBP, ECI1, EHHADH, FDFT1, FMO1, GSTO1, HBB, HSD11B2, HSD17B4, IVD, LAMA5, PEX10, PHYH, RPL13, RPL24, RPL27, RPL4, RPL6, RPS16, RPS8, SCN2A, SULT1A3, SULT2A1, TMEM91

Column: 41598_2021_90676_MOESM2_ESM.xlsx-S2vsS1-Gene_name
Caption: of all DAPs in this study are shown in Table 4 (Supplementary material: Table **S2**)  Supplementary Information 2
Genes (22): ABCB1, ACBD3, ALDH1A1, ALOX15, AMDHD1, ARHGAP28, ATP6V1F, CEP85, CGREF1, CLIC5, COBLL1, CSPP1, EBP, EIF2B4, LDLR, PIGP, PIGQ, PPP1R1B, REEP6, SNCG, TUBGCP4, XXYLT1

Column: 41598_2021_90676_MOESM2_ESM.xlsx-S3vsS1-Gene_name
Caption: of all DAPs in this study are shown in Table 4 (Supplementary material: Table **S2**)  Supplementary Information 2
Genes (51): ABCB1, ADIRF, ADRA2A, ADSS1, ALOX15, APOA1, ASPN, ATP1B1, CA5B, CDIPT, CEP85, COL6A2, COL6A3, COL6A5, COL6A6, CYP1A1, CYP1B1, DLGAP4, EHMT1, F13A1, FTL, G3BP2, GJA1, H1-4, HBB, HP, IER3IP1, MFAP4, NCCRP1, NLRX1, NOTCH2, NQO1, OGN, PAN2, PDZD2, PRND, PTGS1, RETN, RNF170, RNF180, RPL3, RPL37, RPL37A, SCN2A, SNCG, SULT1A3, TASOR2, TNFAIP2, TOMM70, TSPAN6, WWP2

Column: 41598_2021_90676_MOESM2_ESM.xlsx-S4vsS1-Gene_name
Caption: of all DAPs in this study are shown in Table 4 (Supplementary material: Table **S2**)  Supplementary Information 2
Genes (77): ABCB1, ACSF2, ADIRF, AGXT2, AHCYL2, ANK1, BCKDHB, BKGD, CA5B, CAT, CBR1, CEP85, CLIC5, COBLL1, COL14A1, COL6A2, COL6A3, CPED1, CYP11A1, CYP1A1, DHRS4, EBP, ECH1, ECI1, EHHADH, EPPK1, ERO1B, F13A1, FBXO21, FDFT1, FMO1, FTL, G3BP2, GJA1, GPD1L, GSTO1, HBB, HMGN4, HSD11B2, HSD17B4, INSL3, IVD, LAMA5, LGALS3, MFAP4, MINPP1, OGN, PACSIN3, PEX10, PGLYRP2, PHYH, PIGP, PNKD, PODN, PPP1R1A, PPP1R1B, RPL13, RPL18, RPL18A, RPL24, RPL27, RPL4, RPL6, RPS16, RPS8, S100A9, SBSPON, SCN2A, SNCG, SQLE, SULT1A3, SULT1C3, SULT2A1, TENM3, TMEM91, WASHC4, ZFAND2B

Column: 41598_2021_90676_MOESM8_ESM.xlsx-Up_Pathway2Protein-Gene_name
Caption: closely related to the regulation of testicular development and spermatogenesis. (Supplementary material: Table S7, **S8**)  Supplementary Information 8
Genes (5): APOA1, HBB, RPL3, RPL37, SCN2A

Column: 41598_2021_90676_MOESM8_ESM.xlsx-Down_Pathway2Protein-Gene_name
Caption: closely related to the regulation of testicular development and spermatogenesis. (Supplementary material: Table S7, **S8**)  Supplementary Information 8
Genes (7): COL6A2, COL6A5, COL6A6, CYP1A1, CYP1B1, NOTCH2, NQO1

Column: 41598_2021_90676_MOESM8_ESM.xlsx-all_Pathway2Protein-Gene_name
Caption: closely related to the regulation of testicular development and spermatogenesis. (Supplementary material: Table S7, **S8**)  Supplementary Information 8
Genes (14): ADRA2A, APOA1, ATP1B1, COL6A2, COL6A5, COL6A6, CYP1A1, CYP1B1, HBB, NOTCH2, RPL3, RPL37, SCN2A, SULT1A3

Column: 41598_2021_90676_MOESM7_ESM.xlsx-Up_Pathway2Protein-Gene_name; 41598_2021_90676_MOESM7_ESM.xlsx-all_Pathway2Protein-Gene_name
Caption: are closely related to the regulation of testicular development and spermatogenesis. (Supplementary material: Table **S7**)  Supplementary Information 7
Genes (6): ALDH1A1, AMDHD1, ATP6V1F, EBP, LDLR, PIGP
